Paper: PMC11079029
Gene lists read by software from the paper's tables and supplementary files (Rummagene). Names were converted to human gene symbols, whatever the organism studied; row order is not kept.

Column: 41467_2024_48004_MOESM4_ESM.xlsx-Figure_5-Panel_D_-_Immunoprecipitation_enrichment_MUT_vs_WT
Genes (26): MEPCE, ACTR2, ATXN10, HNRNPUL1, INF2, SF1, SAE1, SF3A1, RBM17, SF3B1, SNRNP200, NKRF, CDK12, LARP7, SF3A2, FAM120A, EFTUD2, SF3B2, ATAD3A, MTREX, SF3A3, CDK9, SF3B3, DIAPH2, DDX20, WIZ

Column: 41467_2024_48004_MOESM4_ESM.xlsx-Supp_Figure_22-Panel_B_-_Immunoprecipitation_enrichment_WT_vs_GFP
Genes (136): ATAD3B, WIPF1, RBM12, HSPA4L, CPS1, YLPM1, FMNL3, PDCD6IP, SETD1B, HNRNPF, CAPZA1, LARP7, PRPF40A, SF3B1, NDUFA10, CYFIP1, PPP1CA, COPS3, TES, MTREX, CCT3, WDR26, AHCY, MAPRE2, SF3A1, PRMT5, RBBP5, HNRNPUL1, SNRPD2, EIF3H, XPO1, NUP214, SNRPA1, SFN, ZNF207, AGL, NKRF, SOWAHC, WARS1, EIF2S2, YWHAH, GARS1, FDPS, CCNK, TCP1, ATAD3A, YWHAG, FMN1, XRN2, STRAP, ZYX, SF1, HSPA9, HSPA5, FAM120A, PRPF19, FNBP4, AUP1, UTS2, WDR77, PELO, ACTR2, SMARCC1, FMNL1, IREB2, WIZ, RPS3, RRM1, MEPCE, SLC25A11, PMPCB, FLNA, PAICS, DIAPH2, HADHA, SF3A3, WASF2, HSPA8, RPL38, WASL, DDX17, C1orf198, THUMPD1, GOLGA4, SF3A2, ATXN10, ABI1, CXXC1, HSPH1, VCPIP1, BAG2, SEC24C, AIMP1, PFAS, PAPSS1, HSPA4, ENAH, KHSRP, ZCCHC8, ARPC1B, DLST, ABI2, SERPINB5, SAE1, PHF5A, SLC25A3, CCT8, ARFGAP1, IPO9, SUCLG1, DDX20, BLVRA, CCT7, WASF1, SLC25A6, WDR5, HNRNPK, ARID1A, NCKAP1, DHX15, VASP, PTGES3, EVL, DPYSL3, SF3B2, TIMM50, BUB3, ANLN, ARCN1, INF2, CAPZB, CCT4, ASH2L, ARPC2, CDK12, SF3B3

Column: 41467_2024_48004_MOESM4_ESM.xlsx-Supp_Figure_22-Panel_C_-_Immunoprecipitation_enrichment_MUT_vs_GFP
Genes (99): CCT3, VASP, ATAD3A, WIPF2, DDX20, SUCLG1, SFN, PCID2, PPP1CC, LARP7, CDK9, WASF2, RPL38, INF2, ACTR2, WIZ, AIFM1, EFTUD2, WASF1, HNRNPUL1, PLAA, SF1, ARFGAP1, ENAH, ATXN10, SF3A2, ZYX, PHF5A, FNBP4, PMPCB, WDR26, COPS3, ABI1, SF3A1, ZCCHC8, WIPF1, SMU1, DDX17, MTREX, CDK12, SNRNP200, NKRF, SLC25A11, ATAD3B, HNRNPF, HSPA8, SF3B3, ABI2, FAM120A, DLST, SF3B1, NCKAP1, CPS1, PEG10, DHX15, ZNF207, RBM17, TCP1, SOWAHC, WDR5, ARPC1B, PRMT5, HSPA5, WDR77, WASL, YLPM1, MEPCE, CCT8, SNRPD2, SLC25A3, HSPA9, SF3A3, PRPF40A, HSPA4L, EVL, CYFIP1, AGL, TIMM50, THUMPD1, ANLN, PMM2, HSPA4, PRR12, SF3B2, CCT7, SAE1, ARPC2, RBBP5, XRN2, IREB2, HSPH1, CCNK, RPS3, SETD1A, NDUFA10, DIAPH2, RRM1, FMNL1, SETD1B
